Source: Rummagene, which extracts columns of genes from supplementary tables. Genes are given as human symbols even where the study used another organism, and not in the table's order.

Genes (6): FTO, LEPR, LYPLAL1, MSRA, NRXN3, TFAP2B
Column: v1.xml-Table_1-Nearest_Gene

Paper: PMC3419359
